Source: Rummagene, which extracts columns of genes from supplementary tables. Genes are given as human symbols even where the study used another organism, and not in the table's order.

Genes (23): PIK3AP1, CACUL1, BRAF, PI4K2B, PTEN, RET, BAG3, INPP4B, GHRHR, CCDC7, IL2RA, NOS3, CAV2, KSR1, FAS, CDK6, EGFR, MGMT, HABP2, RBL1, PLCE1, EPHB6, NF1
Column: 1755-8794-6-11.nxml--Unnamed_3
Caption: As references we used a list of genes that are commonly altered in gliomas [2,3**1**]  GRAIL analysis of associations to over- and under-expressed pathways of GBMsGeneTMPRSS11ABMPR1BEGFABCG2MAPK10C1orf64PRDM2CDH13EPS8MGMTSTMN1IGFBP7CAV2FGF19CYLDKRASKDRFRAP1BCL6JAG1

Genes (20): SRARP, KDR, MTOR, IGFBP7, CYLD, EPS8, CAV2, JAG1, ABCG2, MGMT, FGF19, CDH13, BMPR1B, STMN1, EGF, PRDM2, KRAS, TMPRSS11A, BCL6, MAPK10
Column: 1755-8794-6-11.nxml--Unnamed_7

Genes (22): CCND2, MET, AKT3, MYCN, PRKN, MDM2, PDGFRA, TP53, NF1, CDKN2C, RB1, EGFR, CDK6, CDKN2B, IDH1, ERBB2, PIK3CA, PTEN, MDM4, PIK3R1, CDKN2A, CDK4
Column: 1755-8794-6-11-S2.docx-0-Gene
Caption: As references we used a list of genes that are commonly altered in gliomas [**2**]  Additional file 2: Table S2Common molecular alterations (mutations, amplifications and/or deletions) in gliomas. Molecular alterations are indicated by the corresponding literature references  Click here for file

Genes (73): PYHIN1, APPL1, NF1, PTPRJ, EPHB6, CDK6, RXFP1, SHB, LRP1B, TACR1, PCNA, MTDH, TNFRSF11B, CASP3, PTEN, STMN1, ZNF420, PIK3C3, NRG1, KRAS, CAV2, CYP19A1, ZNF217, SACK1A, RBL1, VTCN1, HUNK, DLC1, IL2RA, GAB1, JAG1, NOS3, PGF, BRAF, NDRG1, PIK3CA, FBXW7, INPP4B, NUAK2, GHRHR, PIK3AP1, HACE1, PEBP4, MAML2, HPGD, TEK, CACUL1, DRAM1, EGFR, PLCE1, FAS, BAG3, TP63, CCDC7, PBK, URGCP, FAM163A, C1QTNF9, PCGF2, HGF, PI4K2B, MGAT5, MAP3K5, BCAR3, DMTF1, KSR1, PLAC8, RET, HABP2, MGMT, NTRK2, PGA3, NMI
Column: 1755-8794-6-11-S3.xlsx-GBM_pw_grail_txt-Unnamed_2
Caption: Since each tag-locus on average harbored more than 6 genes we used GRAIL algorithm [**3**]  Additional file 3: Table S3List of all associated tag-loci in GBMs, their corresponding number of over- and under-expressed, associated pathways and genes placed nearby tag-loci that are significantly similar to common molecular alterations in gliomas (P < 0.05)  Click here for file

Genes (57): PROKR1, MAPK10, TMPRSS11A, BCL6, PTGER2, FBXW7, KDR, ALOX12, DMTF1, KSR1, RASGRP3, PI4K2B, PBK, VRK2, IGFBP7, FILIP1L, EGF, FGF19, HGF, PRKCB, IL2, IL6R, EPS8, PCGF2, JAG1, CDH17, IL2RA, MAP3K5, MGMT, CD200, NBN, RNASEL, GRB14, EPHB6, HABP2, KRAS, PRDM2, SRARP, APPL1, NTRK2, CDH13, CDKN3, PRKD1, PIK3R3, BMPR1B, CAV2, GHRHR, ABCG2, MTOR, STMN1, NUTM1, PCNA, FRS2, CYLD, STC2, ANGPT4, OGG1
Column: 1755-8794-6-11-S3.xlsx-GBM_pw_grail_txt-Unnamed_5

Paper: PMC3616958
